Paper: PMC3913630
Source: Rummagene, which extracts columns of genes from supplementary tables. Genes are given as human symbols even where the study used another organism, and not in the table's order.

Column: 1878-5085-5-3.nxml--Variable
Caption: Surprisingly, 8.6% of the patients either had a high expression of CIP**2**  Incidence distribution of aberrations associated with low PP2A activity in the various breast cancer subtypesPPP2CAPPP2CBPPP2R2ACIP2ASETBP1SETIGBP1Total PP2A deregulation
Genes (5): SET, PPP2R2A, PPP2CB, PPP2CA, SETBP1

Column: 1878-5085-5-3.nxml--Unnamed_0
Genes (7): PPP2CA, CIP2A, PPP2R2A, SETBP1, PPP2CB, SET, IGBP1
